Gene lists read by software from the paper's tables and supplementary files (Rummagene). Names were converted to human gene symbols, whatever the organism studied; row order is not kept.

Genes (11): CCDC88C, FHL1, HORMAD2, SUCLG2, LPGAT1, EHMT1, ANKRD13A, F11R, VSX1, ALG2, POLR3H
Column: 13105_2024_Article_1023.nxml-Table_2-Unnamed_2

Genes (6): ENKUR, SEH1L, IRS1, PIM3, AMOT, AK1
Column: 13105_2024_Article_1023.nxml-Table_3-Unnamed_2

Genes (6): DNM2, PLG, PRR5L, MAPK14, CISD3, RAB3D
Column: 13105_2024_Article_1023.nxml-Table_4-Unnamed_2

Paper: PMC11502557
